Paper: PMC11762450
Gene lists read by software from the paper's tables and supplementary files (Rummagene). Names were converted to human gene symbols, whatever the organism studied; row order is not kept.

Column: 12015_2024_Article_10802.nxml-Table_1-Gene
Genes (31): ABCA4, AIPL1, ATF6, CA4, CEP290, CHM, CLCN2, CLN3, CRB1, CRX, DRAM2, DYNC2H1, EYS, IMPG2, IQCB1, MYO7A, NR2E3, NRL, OTX2, PDE6B, PRPF31, RB1, RHO, RP2, RPE65, RPGR, RS1, TBC1D32, TRNT1, UBAP1L, USH2A
